Paper: PMC6504224
Gene lists read by software from the paper's tables and supplementary files (Rummagene). Names were converted to human gene symbols, whatever the organism studied; row order is not kept.

Column: JEM_20181618_TableS1.xlsx-GO_lan-_lymph_vs_healthy-Unnamed_2; JEM_20181618_TableS1.xlsx-GO_lan_lymph_vs_healthy-Unnamed_2
Caption: Table S1 (Excel file)
Genes (583): A1BG A2M AARS2 ABCA3 ACTBL2 ACTG1 ACTN1 ACTN2 ACTR5 ADAM17 ADAR ADCY6 ADCY8 ADD1 ADGRE1 ADIRF AFAP1L2 AFM AGAP2 AGAP3 AGT AHNAK AHNAK2 AHSG ALB ALDOA ALDOC ALMS1 ALS2 AMOTL1 ANAPC1 ANK1 ANK2 ANKRD2 ANKRD24 ANO9 ANP32A ANPEP ANXA1 ANXA2 ANXA3 APBB1 APCS APEH API5 APOA1 APOA2 APOA4 APOB APOC3 APOC4 APOD APOE APOH APOM ARAP2 ARG1 ARSI ASAP1 ASIC4 ASS1 ASXL1 ATP11C ATP2B1 ATP5MG ATP6V0A1 ATRN ATXN1 ATXN2 AVIL AXL AZGP1 AZU1 B2M BAHCC1 BASP1 BDP1 BGN BIN1 BLTP1 BMS1 BRD10 BRD8 BRSK1 BRWD3 BTD C1QA C1QC C1R C2 C3 C7 C8A C9 CA1 CA2 CA3 CACNA1I CAD CALD1 CAMP CAMSAP3 CARD14 CASP14 CAV1 CAVIN1 CCDC158 CCDC177 CCDC88B CCM2L CD163 CD44 CD55 CD5L CDC5L CDH23 CEBPZ CELSR1 CELSR2 CEP128 CEP170B CERKL CFB CFDP1 CFH CFI CHST13 CKAP5 CKB CKM CLIP2 CLU CNTLN COL11A1 COL17A1 COL1A1 COL1A2 COL22A1 COL2A1 COL3A1 COL4A3 COL4A4 COL5A1 COL5A2 COL6A5 COL7A1 COL9A1 CORIN COTL1 CP CPB2 CPLANE1 CTSG CTSL CUL7 CUL9 CUX2 CYBA CYBB CYCS DBH DBI DCLK3 DCN DES DEUP1 DGKZ DIPK2A DMRTA2 DMTN DNAH12 DNAH14 DNAH3 DNAH5 DNMBP DOCK10 DOCK5 DOCK9 DPP3 DSC1 DSG1 DSG2 DSP DST DTNA DUS1L DYNC1H1 EEA1 EEF1A1 EFEMP1 EFHD2 EGFL7 EGR3 ELN ENO1 ENO2 ENO3 EPB42 EPG5 EPS15L1 ERC2 ESD EVX2 F10 F12 F2 F5 F9 FABP4 FAM178B FAM47C FANCA FAT2 FAT3 FBLN1 FBLN2 FBN3 FCN3 FCRL5 FES FEZF2 FGA FGB FGG FHAD1 FHL1 FILIP1 FKBP1A FLG FLNA FN1 FOSL2 FOXP3 FOXQ1 FRAS1 FRMD1 FRMPD3 FURIN G3BP2 GABRA4 GAPDH GC GFM1 GLG1 GOLGB1 GOT1 GPATCH1 GRIN2A GRN GSDMA GSN GTF2H4 GTF3C2 GYPA H1-0 H1-4 H2BC13 HEATR5B HECTD1 HELLS HERC2 HIVEP2 HK3 HLA-DRB1 HMGN2 HOXD4 HP HPSE2 HPX HRG HSD17B8 HSPA4L HSPG2 HYDIN HYOU1 ICAM1 ICAM2 ICAM3 IFT54 IGFBP4 IGFBP6 IGSF10 INPP5F INVS IPO9 IQGAP3 ITGA1 ITGA3 ITGAM ITGB2 ITGB3 ITIH1 ITIH4 ITK ITPKB JSRP1 JUP KANK1 KANK3 KBTBD3 KCNC2 KCNQ3 KCTD19 KDM3B KDM5B KDM5C KDR KIAA0408 KIAA1217 KIF14 KIF24 KIF4B KIFC1 KMT2A KMT2C KMT2E KNG1 KPLCE KRABD3 LAMA1 LAMA3 LAMB3 LARP1 LDB3 LGALS1 LIAT1 LMNA LPA LRG1 LRP1B LRP5 LUM LYZ MACF1 MAGEC3 MAGI1 MAP4K4 MB MBTPS1 MDH1 MEF2C MELTF MICAL2 MKI67 MMRN1 MPO MPST MRC2 MRO MRPL19 MSH2 MT1X MT2A MTOR MTUS2 MYBPC1 MYCBP2 MYF5 MYH2 MYH7 MYH8 MYH9 MYL1 MYL12A MYL2 MYL3 MYO15A MYO18B MYO7B MYOC MYOM2 NCCRP1 NCKAP5 NCOA6 NCOR1 NEXMIF NFX1 NIBAN3 NNT NPAS3 NPEPPS NUP210L OBSCN ODAD1 ORM1 ORM2 OSBPL10 OSR2 OVCA2 OXA1L P4HB PARK7 PBRM1 PCDH7 PDE4DIP PDLIM3 PFN1 PGAM2 PGK1 PHIP PHLPP1 PI16 PIGR PIP5K1C PIWIL2 PIWIL3 PKD1 PKM PLAGL2 PLEC PLG PLIN1 PLIN4 PMS1 PON1 POSTN POTEA POTEI POU3F4 PPIA PPP1R9A PQBP1 PRAG1 PRDM14 PRDX1 PRDX2 PRDX6 PROM2 PROS1 PRRC2C PSMA1 PTGDS PTK2B PTMA PTMS PTPRT PYCR2 PZP RAG1 RANBP2 RBP4 RECQL5 RELB RIOK1 RNASE1 RNF17 RNH1 RORA RP1L1 RPH3AL RRAD RSPH3 RTEL1 RUFY2 RYR1 RYR3 S100A8 S100A9 SAA1 SAA4 SACK1B SACS SAFB2 SASH1 SBNO1 SBSN SCARA3 SELENBP1 SERPINA1 SERPINA2 SERPINA3 SERPINA6 SERPINA7 SERPINC1 SERPIND1 SERPINF1 SERPING1 SH2D3A SH3BGRL3 SH3BP5 SH3RF2 SHANK2 SHISA8 SHROOM2 SIPA1L3 SLC12A3 SLC2A1 SLC4A1 SLPI SMARCAL1 SMPD4 SNX27 SORBS2 SOWAHB SPATA6L SPMAP2L SPPL2B SPTA1 SPTB SRRM2 STAMBPL1 STIP1 STK10 STOM STOX2 SUPT6H SWT1 SYNE1 SYNJ1 SYTL5 TALDO1 TANC1 TARM1 TASOR2 TCAF2 TECPR2 TET1 TF TFRC TG TGS1 THNSL2 TIAM2 TKT TLN1 TMEM132E TMTC4 TNNC1 TNNI1 TNNI2 TNNT3 TNS3 TPI1 TPM3 TRIM66 TRIP11 TRNP1 TSHZ3 TTC13 TTLL2 TTLL4 TTN TTR TXN UBA52 UBR4 UBR5 UGGT2 USP19 USP24 USP36 UTY VCAN VCL VCPIP1 VIM VPS13C VRTN VSIG10L VTN VWF WDR74 WWP2 XYLT1 YBX3 YEATS2 YWHAB YWHAE YWHAG YWHAQ YWHAZ ZMYM6 ZNF292 ZNF296 ZNF311 ZNF324 ZNF41 ZNF469 ZNF479 ZNF574 ZNF609 ZNF831 ZSWIM6

Column: JEM_20181618_TableS1.xlsx-Go_lan-_plasma_vs_healthy-Unnamed_2; JEM_20181618_TableS1.xlsx-GO_lan_plasma_vs_healthy-Unnamed_2
Caption: Table S1 (Excel file)
Genes (473): A1BG A2M ABCA3 ABL1 ACACA ACAP1 ACE2 ACTB ACTR8 ADAMTSL1 ADAR ADNP2 AFM AGAP2 AGT AHNAK AHNAK2 AKAP6 ALB ALMS1 ALS2CL AMBP AMER3 ANK1 ANK2 ANKRD12 ANKRD35 ANO8 APCS APOA1 APOA2 APOA4 APOB APOC2 APOC3 APOD APOE APOF APOH APOL1 APOM ARFGAP1 ARFGEF3 ARG1 ARHGEF12 ARHGEF17 ARHGEF28 ASB2 ASH1L ATAD5 ATP10D ATXN2 AZGP1 B2M BAHCC1 BCAR1 BCL9L BLTP3A BOD1L1 BSN BTBD8 BTD C1QB C1QC C1R C1RL C1S C2 C3 C4BPA C5 C6 C7 C8A C8B C8G C9 CA1 CABIN1 CABP1 CAMP CAMTA1 CAND2 CASP14 CAT CCDC150 CCDC178 CCDC85A CCDC85C CD44 CD5L CDC5L CDH6 CEBPZ CELSR2 CEP128 CEP250 CFAP54 CFB CFD CFH CFHR1 CFHR2 CFHR4 CFHR5 CFI CFP CHD9 CHFR CLEC3B CLU CMYA5 CNOT1 CNTN5 CNTROB COL15A1 COL1A1 COL5A2 COL5A3 COL7A1 COL9A2 CPB2 CPN2 CRISP3 CRP CSE1L CTTNBP2 CUL5 CYCS DBH DCD DCHS1 DCP1B DDX21 DENND2B DENND4C DEPTOR DES DIP2C DMXL1 DNAAF4 DNAH11 DNAJC13 DOCK10 DOCK11 DOCK7 DOP1B DSC1 DSG1 DSP DST DYNC1H1 ECM1 EEIG2 EIF4G2 EIF4G3 EPB41L4A EPRS1 EVPL EXOG F10 F11 F12 F13A1 F13B F2 F5 F9 FBLN1 FBXL15 FER1L6 FETUB FGA FGB FGG FHIP1B FLG FLG2 FLII FLNC FLT4 FN1 FREM1 GAPDH GC GEMIN4 GIPR GIT1 GNL1 GP1BA GPR149 GRM1 GRN GSDMA GSN GTF3C2 GUCY1A2 HABP2 HBB HBD HEG1 HELZ2 HERC2 HGFAC HMCN1 HP HPR HPX HRG HRNR HYDIN HYOU1 ICAM1 ICAM2 IER2 IGF2 IGFALS IGFBP3 IL1RAP IREB2 IST1 ITGA2B ITIH1 ITIH2 ITIH4 ITPR3 JUP KANK4 KAT6A KCNG1 KCP KIF16B KIF26A KIF26B KIF3C KLF4 KLKB1 KMT2C KNG1 KNL1 KPLCE KTN1 LAMA3 LAS1L LBP LCAT LGALS3BP LGALS8 LHCGR LIAT1 LMBRD1 LPA LRG1 LRP1 LRP1B LRP2 LRP5 LRRTM2 LTF LTK LUM MACF1 MARF1 MASP2 MED12L MED14 MELTF MICAL3 MKI67 MMRN1 MMS19 MOK MROH7 MRPS14 MST1 MTA2 MTCL2 MTO1 MYH7B MYO15A MYO5B MYPN NACA NAV2 NBEA NCCRP1 NCOA1 NDE1 NEB NEO1 NEXMIF NFKBIE NKD2 NLRC3 NMD3 NPR1 NRK OBSCN OPHN1 ORM1 ORM2 P3H2 PADI4 PCDHA9 PCLO PCNX3 PDS5A PEX1 PF4 PGLYRP2 PHF2 PI16 PIGR PIK3C2B PIK3R4 PIM3 PIP5K1C PKM PKP1 PLEKHA5 PLEKHM1 PLG PLXDC2 PON1 POTEI POU3F4 PP2D1 PPBP PPIA PPP1R12B PPP1R3A PPP1R9A PRB4 PRDX2 PRKD1 PROC PRR14L PRRC2B PRRC2C PRSS1 RAB34 RAD23A RALBP1 RBP4 RBSN RESF1 REST RIN3 RMI1 RNF6 ROBO3 RPL7L1 RTN3 RUSC2 RYR3 S100A8 SAA2 SAA4 SBSN SCAI SCAPER SCARF2 SCRIB SEBOX SELE SELENOP SEMG1 SEMG2 SEPTIN9 SERPINA1 SERPINA2 SERPINA3 SERPINA6 SERPINA7 SERPINC1 SERPIND1 SERPING1 SF3B2 SFXN1 SIGLEC12 SIPA1L3 SLC12A2 SLC22A6 SLC25A32 SLC27A1 SLC28A2 SLC2A6 SLCO1B3 SLITRK4 SMC1A SMPD2 SNW1 SORBS1 SORCS2 SOWAHB SP110 SPAG4 SPATA31C2 SPTAN1 SPTB SRGN SRRM1 STAB1 SUDS3 SYNE1 SYNJ1 SZT2 TACC3 TAF1L TAF9 TBX15 TCOF1 TCP11L2 TDRD12 TENT4A TET3 TFRC TGM3 THBS1 THSD7B TIGD4 TMEM200C TMEM237 TNK1 TNRC18 TONSL TOP2B TOPBP1 TP53BP1 TP53BP2 TPCN1 TREX2 TRIM55 TTBK1 TTC23L TTC28 TTI1 TTLL4 TTR TULP4 UBN2 UCK1 UMOD USP13 USP20 USP29 UTRN UTY VCAM1 VCPIP1 VPS36 VSIG10L VTN VWF WDFY3 WDR64 WDTC1 WHAMM WIPF2 WNK2 WWC1 XAB2 XPO6 YBX2 ZFAT ZNF16 ZNF331 ZNF500 ZNF536 ZNF592 ZNF621 ZRANB3 ZZZ3

Column: JEM_20181618_TableS1.xlsx-GO_Lan-_lymph_vs_plasma-GO_and_expression_profiles_comparison_Lymph_vs_Plasma_in_LAN_-_patients
Caption: Table S1 (Excel file)
Genes (560): A1BG A2M AARS2 ABCA3 ABL1 ACACA ACAP1 ACE2 ACTB ACTG1 ACTR8 ADAMTSL1 ADAR ADCY8 ADNP2 AFM AGAP2 AGT AHNAK AHNAK2 AHSG AKAP6 ALB ALMS1 ALS2CL AMBP AMER3 ANK1 ANK2 ANKRD12 ANKRD24 ANKRD35 ANO8 APCS APOA1 APOA2 APOA4 APOB APOC2 APOC3 APOD APOE APOF APOH APOL1 APOM ARFGAP1 ARFGEF3 ARG1 ARHGEF12 ARHGEF17 ARHGEF28 ASAP1 ASB2 ASH1L ASXL1 ATAD5 ATP10D ATP5MG ATRN ATXN2 AXL AZGP1 B2M BAHCC1 BCAR1 BCL9L BDP1 BLTP3A BOD1L1 BRSK1 BSN BTBD8 BTD C1QA C1QB C1QC C1R C1RL C1S C2 C3 C4BPA C5 C6 C7 C8A C8B C8G C9 CA1 CABIN1 CABP1 CAMP CAMTA1 CAND2 CASP14 CAT CCDC150 CCDC158 CCDC178 CCDC85A CCDC85C CCM2L CD44 CD5L CDC5L CDH6 CEBPZ CELSR2 CEP128 CEP250 CERKL CFAP54 CFB CFD CFH CFHR1 CFHR2 CFHR4 CFHR5 CFI CFP CHD9 CHFR CLEC3B CLU CMYA5 CNOT1 CNTN5 CNTROB COL15A1 COL1A1 COL1A2 COL5A2 COL5A3 COL7A1 COL9A1 COL9A2 CORIN CP CPB2 CPN2 CRISP3 CRP CSE1L CTTNBP2 CUL5 CYCS DBH DCD DCHS1 DCP1B DDX21 DENND2B DENND4C DEPTOR DES DGKZ DIP2C DIPK2A DMXL1 DNAAF4 DNAH11 DNAJC13 DNMBP DOCK10 DOCK11 DOCK5 DOCK7 DOP1B DSC1 DSG1 DSP DST DUS1L DYNC1H1 ECM1 EEIG2 EFEMP1 EIF4G2 EIF4G3 EPB41L4A EPRS1 EPS15L1 EVPL EXOG F10 F11 F12 F13A1 F13B F2 F5 F9 FABP4 FAT3 FBLN1 FBXL15 FCN3 FCRL5 FER1L6 FETUB FGA FGB FGG FHIP1B FLG FLG2 FLII FLNC FLT4 FN1 FOXP3 FREM1 FRMD1 GABRA4 GAPDH GC GEMIN4 GFM1 GIPR GIT1 GNL1 GP1BA GPR149 GRM1 GRN GSDMA GSN GTF2H4 GTF3C2 GUCY1A2 HABP2 HBB HBD HECTD1 HEG1 HELZ2 HERC2 HGFAC HMCN1 HMGN2 HP HPR HPX HRG HRNR HSPG2 HYDIN HYOU1 ICAM1 ICAM2 IER2 IGF2 IGFALS IGFBP3 IGFBP4 IL1RAP IREB2 IST1 ITGA2B ITIH1 ITIH2 ITIH4 ITPKB ITPR3 JCHAIN JUP KANK3 KANK4 KAT6A KCNG1 KCP KDM3B KIF16B KIF26A KIF26B KIF3C KLF4 KMT2C KNG1 KNL1 KPLCE KRABD3 KTN1 LAMA1 LAMA3 LAS1L LBP LCAT LGALS3BP LGALS8 LHCGR LIAT1 LMBRD1 LPA LRG1 LRP1 LRP1B LRP2 LRP5 LRRTM2 LTF LTK LUM MACF1 MAGI1 MARF1 MASP2 MED12L MED14 MEF2C MELTF MICAL3 MKI67 MMRN1 MMS19 MOK MRPS14 MSH2 MST1 MTA2 MTCL2 MTO1 MUCL1 MYH7 MYH7B MYL1 MYL3 MYO15A MYO5B MYPN NACA NAV2 NBEA NCCRP1 NCOA1 NDE1 NEB NEO1 NEXMIF NFKBIE NKD2 NLRC3 NMD3 NNT NPR1 NRK OBSCN OPHN1 ORM1 ORM2 P3H2 PADI4 PCDH7 PCDHA9 PCLO PCNX3 PDS5A PEX1 PF4 PGAM2 PGLYRP2 PHF2 PI16 PIGR PIK3C2B PIK3R4 PIM3 PIP5K1C PKM PKP1 PLEKHA5 PLEKHM1 PLG PLXDC2 PMS1 PON1 POTEA POTEI POU3F4 PP2D1 PPBP PPIA PPP1R12B PPP1R3A PPP1R9A PRB4 PRDX2 PRKD1 PROC PROS1 PRR14L PRRC2B PRRC2C PRSS1 PSMA1 PTGDS RAB34 RAD23A RAG1 RALBP1 RBP4 RBSN RELB RESF1 REST RIN3 RMI1 RNASE1 RNF6 ROBO3 RORA RPL7L1 RTEL1 RTN3 RUFY2 RUSC2 RYR3 S100A8 SAA1 SAA2 SAA4 SACS SBNO1 SBSN SCAI SCAPER SCARA3 SCARF2 SCRIB SELE SELENOP SEMG1 SEMG2 SEPTIN9 SERPINA1 SERPINA2 SERPINA3 SERPINA6 SERPINA7 SERPINC1 SERPIND1 SERPINF2 SERPING1 SF3B2 SFXN1 SH3BGRL3 SIGLEC12 SIPA1L3 SLC12A2 SLC22A6 SLC25A32 SLC27A1 SLC28A2 SLC2A1 SLC2A6 SLCO1B3 SLITRK4 SMARCAL1 SMC1A SMPD2 SMPD4 SNW1 SORBS1 SORCS2 SP110 SPAG4 SPATA6L SPTA1 SPTAN1 SPTB SRGN SRRM1 STAB1 STOM SUDS3 SYNE1 SYNJ1 SYTL5 SZT2 TACC3 TAF1L TAF9 TBX15 TCOF1 TCP11L2 TDRD12 TENT4A TET3 TF TFRC TGM3 TGS1 THBS1 THSD7B TIGD4 TLN1 TMEM200C TMEM237 TNK1 TNNI2 TNRC18 TONSL TOP2B TOPBP1 TP53BP1 TP53BP2 TPCN1 TREX2 TRIM55 TRIP11 TTBK1 TTC13 TTC23L TTC28 TTI1 TTLL4 TTR TULP4 UBN2 UCK1 UGGT2 UMOD USP13 USP19 USP20 USP29 UTRN UTY VCAM1 VCPIP1 VIM VPS36 VSIG10L VTN VWF WDFY3 WDR64 WDTC1 WHAMM WIPF2 WNK2 WWC1 XAB2 XPO6 YBX2 YEATS2 YWHAZ ZFAT ZNF16 ZNF331 ZNF479 ZNF500 ZNF536 ZNF592 ZNF621 ZRANB3 ZZZ3

Column: JEM_20181618_TableS1.xlsx-GO_Lan_lymph_vs_plasma-GO_and_expression_profiles_comparison_Lymph_vs_Plasma_in_LAN_patients
Caption: Table S1 (Excel file)
Genes (557): A1BG A2M AARS2 ABCA3 ABL1 ACACA ACAP1 ACE2 ACTB ACTG1 ACTR8 ADAMTSL1 ADAR ADNP2 AFM AGAP2 AGT AHNAK AHNAK2 AHSG AKAP6 ALB ALMS1 ALS2CL AMBP AMER3 ANK1 ANK2 ANKRD12 ANKRD24 ANKRD35 ANO8 APCS APOA1 APOA2 APOA4 APOB APOC2 APOC3 APOD APOE APOF APOH APOL1 APOM ARFGAP1 ARFGEF3 ARG1 ARHGEF12 ARHGEF17 ARHGEF28 ASAP1 ASB2 ASH1L ASXL1 ATAD5 ATP10D ATP5MG ATRN ATXN2 AXL AZGP1 B2M BAHCC1 BCAR1 BCL9L BDP1 BLTP3A BOD1L1 BRSK1 BSN BTBD8 BTD C1QA C1QB C1QC C1R C1RL C1S C2 C3 C4BPA C5 C6 C7 C8A C8B C8G C9 CA1 CABIN1 CABP1 CAMP CAMTA1 CAND2 CASP14 CAT CCDC150 CCDC178 CCDC85A CCDC85C CCM2L CD44 CD5L CDC5L CDH6 CEBPZ CELSR2 CEP128 CEP250 CERKL CFAP54 CFB CFD CFH CFHR1 CFHR2 CFHR4 CFHR5 CFI CFP CHD9 CHFR CLEC3B CLU CMYA5 CNOT1 CNTN5 CNTROB COL15A1 COL1A1 COL1A2 COL5A2 COL5A3 COL7A1 COL9A1 COL9A2 CORIN CP CPB2 CPN2 CRISP3 CRP CSE1L CTTNBP2 CUL5 CYCS DBH DCD DCHS1 DCP1B DDX21 DENND2B DENND4C DEPTOR DES DGKZ DIP2C DIPK2A DMXL1 DNAAF4 DNAH11 DNAJC13 DNMBP DOCK10 DOCK11 DOCK5 DOCK7 DOP1B DSC1 DSG1 DSP DST DUS1L DYNC1H1 ECM1 EEIG2 EFEMP1 EIF4G2 EIF4G3 EPB41L4A EPRS1 EPS15L1 EVPL EXOG F10 F11 F12 F13A1 F13B F2 F5 F9 FABP4 FAT3 FBLN1 FBXL15 FCN3 FCRL5 FER1L6 FETUB FGA FGB FGG FHIP1B FLG FLG2 FLII FLNC FLT4 FN1 FOXP3 FREM1 FRMD1 GABRA4 GAPDH GC GEMIN4 GFM1 GIPR GIT1 GNL1 GP1BA GPR149 GRM1 GRN GSDMA GSN GTF2H4 GTF3C2 GUCY1A2 HABP2 HBB HBD HECTD1 HEG1 HELZ2 HERC2 HGFAC HMCN1 HMGN2 HP HPR HPX HRG HRNR HSPG2 HYDIN HYOU1 ICAM1 ICAM2 IER2 IGF2 IGFALS IGFBP3 IGFBP4 IL1RAP IREB2 IST1 ITGA2B ITIH1 ITIH2 ITIH4 ITPR3 JCHAIN JUP KANK3 KANK4 KAT6A KCNG1 KCP KDM3B KIF16B KIF26A KIF26B KIF3C KLF4 KLKB1 KMT2C KNG1 KNL1 KPLCE KRABD3 KTN1 LAMA1 LAMA3 LAS1L LBP LCAT LGALS3BP LGALS8 LHCGR LIAT1 LMBRD1 LPA LRG1 LRP1 LRP1B LRP2 LRP5 LRRTM2 LTF LTK LUM MACF1 MAGI1 MARF1 MASP2 MED12L MED14 MEF2C MELTF MICAL3 MKI67 MMRN1 MMS19 MOK MRPS14 MSH2 MST1 MTA2 MTCL2 MTO1 MUCL1 MYH7 MYH7B MYL1 MYL3 MYO15A MYO5B MYPN NACA NAV2 NBEA NCCRP1 NCOA1 NDE1 NEB NEO1 NEXMIF NFKBIE NKD2 NLRC3 NMD3 NNT NPR1 NRK OBSCN OPHN1 ORM1 ORM2 P3H2 PADI4 PCDH7 PCDHA9 PCLO PCNX3 PDS5A PEX1 PF4 PGAM2 PGLYRP2 PHF2 PI16 PIGR PIK3C2B PIK3R4 PIM3 PIP5K1C PKM PKP1 PLEKHA5 PLEKHM1 PLG PLXDC2 PMS1 PON1 POTEA POTEI POU3F4 PP2D1 PPBP PPIA PPP1R12B PPP1R3A PPP1R9A PRB4 PRDX2 PRKD1 PROC PROS1 PRR14L PRRC2B PRRC2C PRSS1 PSMA1 PTGDS RAB34 RAD23A RAG1 RALBP1 RBP4 RBSN RELB RESF1 REST RIN3 RMI1 RNASE1 RNF6 ROBO3 RORA RPL7L1 RTEL1 RTN3 RUFY2 RUSC2 RYR3 S100A8 SAA1 SAA2 SAA4 SACS SBNO1 SBSN SCAI SCAPER SCARA3 SCARF2 SCRIB SELE SELENOP SEMG1 SEMG2 SEPTIN9 SERPINA1 SERPINA2 SERPINA3 SERPINA6 SERPINA7 SERPINC1 SERPIND1 SERPINF2 SERPING1 SF3B2 SFXN1 SH3BGRL3 SIGLEC12 SIPA1L3 SLC12A2 SLC22A6 SLC25A32 SLC27A1 SLC28A2 SLC2A1 SLC2A6 SLCO1B3 SLITRK4 SMARCAL1 SMC1A SMPD2 SMPD4 SNW1 SORBS1 SORCS2 SP110 SPAG4 SPATA6L SPTA1 SPTAN1 SPTB SRGN SRRM1 STAB1 STOM SUDS3 SYNE1 SYNJ1 SYTL5 SZT2 TACC3 TAF1L TAF9 TBX15 TCOF1 TCP11L2 TDRD12 TENT4A TET3 TF TFRC TGM3 THBS1 THSD7B TIGD4 TLN1 TMEM200C TMEM237 TNK1 TNNI2 TNRC18 TONSL TOP2B TOPBP1 TP53BP1 TP53BP2 TPCN1 TREX2 TRIM55 TRIP11 TTBK1 TTC13 TTC23L TTC28 TTI1 TTLL4 TTR TULP4 UBN2 UCK1 UGGT2 UMOD USP13 USP19 USP20 USP29 UTRN UTY VCAM1 VCPIP1 VIM VPS36 VSIG10L VTN VWF WDFY3 WDR64 WDTC1 WHAMM WIPF2 WNK2 WWC1 XAB2 XPO6 YBX2 YEATS2 YWHAZ ZFAT ZNF16 ZNF331 ZNF479 ZNF500 ZNF536 ZNF592 ZNF621 ZRANB3 ZZZ3

Column: JEM_20181618_TableS1.xlsx-Homing_cells_Lan-_L_vs_P-Homing_of_leukocytes_pathway_LAN_-_comparison_lymph_vs_plasma; JEM_20181618_TableS1.xlsx-Homing_cells_Lan_L_vs_P-Homing_of_leukocytes_pathway_LAN_comparison_plasma_vs_lymph
Caption: Table S1 (Excel file)
Genes (20): APOA1 APOE C3 CAMP CD44 DOCK5 F2 FN1 FOXP3 GRN GSN HP LPA PIP5K1C PLG S100A8 SAA1 SERPINA1 SERPINA3 VTN

Column: JEM_20181618_TableS1.xlsx-Cellular_movement_LAN_L_vs_P-Cellular_movement_LAN_comparison_Lymph_vs_Plasma
Caption: Table S1 (Excel file)
Genes (71): A2M AGT AHNAK AHSG ALB APOA1 APOE ARG1 ASAP1 AXL C3 CAMP CD44 CD5L CELSR2 CFB CFH CLU COL1A1 COL7A1 CPB2 DOCK10 DOCK5 DSP DST EFEMP1 F2 FABP4 FAT3 FGA FGB FN1 FOXP3 GAPDH GC GRN GSN HECTD1 HP IGFBP4 JUP KNG1 KRT10 KRT16 LAMA1 LPA LUM MAGI1 MEF2C MELTF ORM1 PIP5K1C PKM PLG PRDX2 PROS1 PTGDS RAG1 RELB S100A8 SAA1 SERPINA1 SERPINA3 SERPINC1 SERPING1 SLC2A1 TLN1 VIM VTN VWF YWHAZ

Column: JEM_20181618_TableS1.xlsx-GO_annotations-Symbol
Caption: Table S1 (Excel file)
Genes (592): A1BG AASDHPPT ABCA1 ABCA12 ABCA2 ACTA1 ACTG1 ACTR5 ADAMTS13 ADAMTS7 ADGRE1 AEBP1 AFF4 AFMID AGAP2 AGO2 AGO4 AGT AHCY AHNAK AHSG AKAP11 AKAP13 ALDOA ALMS1 ALPK3 AMBP AMBRA1 AMPD3 ANAPC4 ANKRD11 ANKRD12 ANKRD26 ANKRD63 ANXA1 ANXA2 APEH API5 APOA2 APOC3 APOD APOL1 ARHGAP21 ARHGDIB ARHGEF40 ASAP1 ATAD3A ATIC ATRN AUTS2 AVIL AXDND1 AXIN2 AZGP1 BAHCC1 BDP1 BICC1 BLTP1 BLTP3A BLVRB BOD1L1 BPTF BRD10 BRD4 BSN BTD C18orf63 C1QA C1QB C1QC C1R C1RL C1S C3 C4BPA C6orf118 C9 CA1 CA2 CA3 CABLES1 CACNA1E CACNA1H CACNB1 CAMP CASP14 CC2D1A CCAR1 CCDC144A CCDC71 CD44 CD5L CD99L2 CDAN1 CDH15 CDK5RAP2 CELSR2 CELSR3 CEP164 CEP250 CEP350 CFB CFHR4 CHD9 CHST4 CKM CLCN2 CLIP4 CLTC CLU CLUH CMYA5 CNTLN CNTRL COG5 COL11A1 COL1A1 COL1A2 COL22A1 COL27A1 COL2A1 COL3A1 COL4A2 COL4A3 COL4A5 COL5A2 COL6A5 COL6A6 COL7A1 COL9A3 CP CPB2 CRACD CSMD2 CSRP3 CTNNA3 CTNND1 CTNND2 CTSG CUL9 CUX1 CUX2 CYBA CYCS DCD DCHS2 DCLK1 DCN DDN DENND4A DENND4B DES DGAT2L6 DGKZ DISP2 DLC1 DMBT1 DMD DMRTA2 DNAH10 DNAH14 DNAH17 DNAH2 DNAH6 DOCK10 DOCK8 DSG1 DTX3L DYNC1H1 DYRK2 EEA1 ELANE ELL2 ELOA ELOA2 EML4 EML5 ENC1 ENO1 ENO2 ENO3 EP400 EPB41L4A EPG5 EPHA10 EPRS1 EPS15L1 EPS8L2 ERBB2 ERCC6L ERMP1 ESS2 ESYT2 EXOC4 EXTL1 F10 F13A1 F2 F5 F8 FAM111B FANCE FAT1 FAT2 FAT4 FBXO41 FCHO2 FER1L5 FGA FGB FGD5 FGG FHL1 FLG FLG2 FLII FLNA FLYWCH2 FN1 FRMD1 GC GDF1 GLE1 GLI2 GOLGA3 GPATCH2 GPCPD1 GPR162 GRIN3A GRN GSDME GSN GTF3C3 GYPA H1-2 H1-4 H1-5 H2BC14 H2BC5 HBB HERC2 HMGN2 HNRNPM HOXA7 HP HPX HRNR HSPB1 ICAM1 ICAM3 IFT54 INCENP IQGAP3 IQSEC2 IQSEC3 IRS2 ITGA2 ITIH1 ITIH2 ITIH3 ITIH4 ITPR3 IWS1 JMJD1C KBTBD3 KCNC4 KCNK5 KCNT1 KDM5A KIAA0586 KIAA1210 KIAA1217 KIF16B KIF18A KIF1C KIF20A KIF21B KIF24 KIF3C KIF4A KIFC3 KLC2 KLF4 KMT2C KMT2D KNG1 KNL1 KNTC1 KRABD3 LAMA3 LDB3 LENG9 LMBRD1 LMNA LPA LRG1 LRRIQ1 LTA4H LTBP4 LTF LUM LYL1 LYZ MACF1 MAGI1 MAP3K11 MAP3K19 MAP7D1 MAP9 MAT2A MB MCF2L MCTP1 MECR MED13 MEFV MELTF MGA MGAM2 MIB1 MICAL2 MIIP MINK1 MLIP MMRN1 MNS1 MPO MRC2 MRGBP MRO MSANTD2 MSH6 MTHFD2L MUC19 MXRA8 MYCBP2 MYH1 MYH13 MYH14 MYH2 MYH3 MYH6 MYH7 MYH8 MYH9 MYL1 MYL11 MYL3 MYO15A N4BP2 NAP1L3 NAV2 NCKAP1L NCOA1 NFS1 NIFK NINL NKX1-1 NNT NOLC1 NOTCH4 NPAS3 NPAT NPEPPS NPHP4 NR0B1 NR2C2 NUP214 NXPH2 NYNRIN OBSCN OR51Q1 ORM1 ORM2 OSBP2 OTUD7A OXA1L PACSIN1 PARD3B PARK7 PAX1 PCDH9 PCDHGC5 PDE4DIP PDZK1 PGAM1 PGM1 PI16 PIP5K1C PIWIL2 PKP3 PLG PLIN1 PLIN4 PLPBP PLXNA3 PLXNB2 PPFIA3 PPP4R3B PRAMEF10 PRDM14 PRDX6 PRLR PRPF8 PSD PTMA PTPRG PTPRQ PTPRT PZP QRICH2 QSER1 R3HDM1 R3HDM2 RAB11FIP1 RALGAPA1 RAPGEF6 RAVER2 RBP4 REM1 RESF1 REV1 RFC1 RFX1 RIMBP2 RNF17 RNF44 RNH1 ROR1 RPA4 RPL28 RPS4Y2 RPS6KA5 RTEL1 RUFY2 S100A8 SAA1 SAFB2 SALL3 SAMD9 SBF1 SCARA3 SCFD1 SCN4A SCRIB SELENBP1 SERPINA1 SERPINA3 SERPINA6 SERPINB1 SERPINC1 SERPINF2 SETD1A SETX SH3BGRL3 SHANK1 SIPA1L1 SIPA1L3 SKIL SLC22A13 SLC25A44 SLC25A53 SLC4A1 SLU7 SMG1 SMO SMTN SNPH SOD1 SOX5 SPATA9 SPEG SPPL2B SPTBN2 SRRM1 SRRM2 SSC5D STARD13 STAT3 STIM2 STK10 STOM STOX2 SUDS3 SUGP1 SUOX SUPT6H SUZ12 SYT3 SYTL2 TAF5 TAF9B TALDO1 TANC2 TASOR2 TBCE TBKBP1 TCF24 TCF3 TCOF1 TDRD9 TEAD2 TESK1 TEX9 TF TFRC TGS1 THNSL2 THSD7A TJP1 TKT TLR10 TMEM131 TMEM175 TMEM39A TMTC1 TNNI1 TNNI2 TNNT3 TNRC6A TNS3 TNXB TPBGL TPI1 TPM1 TPM2 TPM3 TRIO TRIP10 TRO TRPA1 TRPM2 TRPM4 TRPM7 TSC1 TSKS TTBK1 TTC17 TTC7A TTI1 TTLL11 TTR TUSC2 UBC UBR4 UGT3A2 UPF2 UPF3A USP24 USP28 USP30 USP34 USP36 VCAN VCP VIM VPS13A VTN VWA5B2 VWF WDR24 WLS WNK2 WWP2 XYLT1 YEATS2 YWHAE YWHAG YWHAZ ZBTB32 ZC3H12D ZC3HAV1 ZFP28 ZFP3 ZFP69 ZGRF1 ZHX2 ZIC3 ZNF174 ZNF233 ZNF292 ZNF302 ZNF41 ZNF445 ZNF469 ZNF479 ZNF574 ZNF75D ZNF804B ZSCAN4 ZSWIM8 ZXDC

Column: JEM_20181618_TableS1.xlsx-Molecules_LDN-Symbol
Caption: Table S1 (Excel file)
Genes (54): AGAP3 AHNAK AMBP ATP5MG ATXN2 BRD8 BSN BTD CD59 CDC5L CEP350 CPB2 CTNNA1 DST EGFL7 FAM177A1 FAT3 FLG FLNA FN1 FRMD1 GRN GSN IGSF10 KCTD19 KIF14 KIF24 KLC2 LAMA1 LAMB3 LGALS1 LRG1 MECP2 MELTF MTSS2 MUCL1 OBSCN ORM2 PCDH7 PGAM2 PLXNC1 POTEA PTGDS RELB RIF1 SACS SART3 SCARA3 SERPINA1 SERPINF1 SMARCAL1 SPATA6L STK10 TPM2

Column: JEM_20181618_TableS1.xlsx-Molecules_LDN--Symbol
Caption: Table S1 (Excel file)
Genes (52): AGAP3 AHNAK AMBP ATP5MG ATXN2 BRD8 BSN BTD CD59 CDC5L CEP350 CPB2 CTNNA1 DST EGFL7 FAM177A1 FAT3 FLG FLNA FN1 FRMD1 GRN GSN IGSF10 ITPKB KCTD19 KIF14 KIF24 KLC2 LAMA1 LAMB3 LGALS1 LRG1 MECP2 MELTF MTSS2 MUCL1 OBSCN ORM2 PCDH7 PGAM2 POTEA PTGDS RELB RIF1 SACS SCARA3 SERPINA1 SMARCAL1 SPATA6L STK10 TPM2

Column: JEM_20181618_TableS1.xlsx-LDN_vs_LDN-_cancer_path-Solid_Tumors_migration_and_cancer_pathways_comparison_LDN_pos_vs_LDN_neg
Caption: Table S1 (Excel file)
Genes (53): AGAP3 AHNAK AMBP ATP5MG ATXN2 BRD8 BSN BTD CD59 CDC5L CEP350 CPB2 CTNNA1 DST EGFL7 FAM177A1 FAT3 FLG FLNA FN1 FRMD1 GRN GSN IGSF10 KCTD19 KIF14 KIF24 KLC2 LAMA1 LAMB3 LGALS1 LRG1 MECP2 MELTF MTSS2 MUCL1 OBSCN ORM2 PCDH7 PLXNC1 POTEA PTGDS RELB RIF1 SACS SART3 SCARA3 SERPINA1 SERPINF1 SMARCAL1 SPATA6L STK10 TPM2
